Paper: PMC11210422 (part 2 of 2)
Source: Rummagene, which extracts columns of genes from supplementary tables. Genes are given as human symbols even where the study used another organism, and not in the table's order.

Column: TEMI_A_2366406_SM4724.xls-Sheet_7-Unnamed_8
Genes (1290): PEAR1, NFASC, GCA, DYRK1B, DLL4, NUPR1, FOXRED2, CRTC1, FAM111A, NOVA2, SYT3, COL4A1, CAPN15, CRB2, CWF19L2, NACC2, C1QB, PARP9, YOD1, HUNK, NPRL3, PLOD2, FUNDC1, TIGD5, VANGL2, HK3, DHRS4, CCDC117, ANKS4B, SFRP5, RGS8, BCAT2, TSC2, TP53TG5, CIC, RNF39, HHIPL2, PIMREG, TNFSF14, CD79A, PDK2, SRRM2, SH3RF2, RNPEPL1, PIWIL2, TRRAP, PIEZO1, LOXL1, RAB27B, MEGF10, C6orf132, FAM193B, NUP43, NUDC, RNF125, KPNA5, ADCK1, PDE4A, SGTB, TICAM1, ANKRD52, CABYR, ZMAT1, CLCA2, SMOC2, DENND4B, USP36, C8orf34, CHKA, TERB2, WNK2, ITGB3, CKB, EPSTI1, TSPAN11, ARSK, FAAP24, GRB7, TIMP4, ARHGAP44, WDR86, FBXO40, NABP1, PIGQ, ZC3H4, TMEM214, SNX29, FGF21, DGKI, SPRY3, MYBL2, TLCD3B, GRINA, TSPO, TBX10, HDAC7, DLGAP1, CXCL9, CHAC2, ABCC3, ANKMY2, DHRS3, PPM1J, PIK3C2G, PCP4L1, PKIB, TIMD4, NFIX, TLR5, FGG, ECD, SEMA5A, TCN1, IGF1, SOX9, NCAPG2, FOXP4, ISYNA1, SERPINI1, HEYL, FGB, INSYN2A, DYRK4, COL1A1, HMOX1, ACTA2, IL9R, ADAM12, NRG1, SLC22A13, NECTIN1, TMEM201, CAMSAP3, FGFRL1, NGFR, ZCCHC14, GPC6, LIPG, SLC26A1, GPR37L1, AVPR1A, TUSC3, SCARF2, FRS3, SLC24A4, DYNLT1, CCL26, SNRPC, BAHCC1, HAL, LIN7C, KLF11, CDT1, ITGA8, CCDC33, NUP210, AK6, SEC16A, FMO5, SMG9, TRIM38, C11orf42, ZNF827, SLAMF7, MTA1, C2CD2L, NCOA7, ITIH4, ANGPTL2, CXCL8, PUS7L, MNS1, CSDC2, PRIMA1, KHK, SPMIP11, GCNT4, CTSL, APLNR, XRCC3, LACTB, SEMA6B, ADARB2, ULK1, PRSS48, ORMDL1, CHAF1B, C9orf72, FASN, IL17B, MYH14, ANP32E, MYH7B, TSKU, MDGA1, NID1, DCHS1, SLAMF6, TMEM69, FBXO33, PARP11, NOTUM, UNC45B, SHB, GPR141, KCP, C1QTNF12, FBP2, IMPACT, C5orf63, LHFPL1, FAM124A, DNAJA1, DOK6, ACBD7, THEM6, ZMIZ1, APOA4, CPZ, IL2RB, CHIT1, F11, CDH6, SPATA46, ADAMTSL2, SUV39H2, BIRC3, GMEB2, RGS4, ZNF599, IRS1, SELENOI, RGS9, ZNF385A, BTG3, TNFSF8, GPR84, LSM3, ACTR6, CD226, BEX4, HSD17B7, SCAF1, CCDC88C, ZNF362, JMY, BCORL1, PPA1, SMPD3, TBCA, NDUFA5, VARS1, BEGAIN, ISG20, PDZRN3, STK32B, EMCN, RNF44, BTBD19, TBXA2R, ZC3H11D, DIRAS2, C21orf91, DYNLL1, APC2, RASL12, LYSET, DDX52, PLEKHA6, BDH2, TMEM184B, AEN, MED6, SAMSN1, RET, FBN2, RAD54L, STIM1, SLC36A1, CDC6, PLB1, PLXND1, CD163, USP20, SYMPK, YEATS4, NSMCE2, TMEM156, AFP, KLHDC8A, TNFRSF19, MYO7A, TDO2, SLC28A3, PPL, ADCY5, LPIN1, LYRM2, NYNRIN, GIPC2, MYL9, DTL, XKR9, MAMLD1, CIAO2A, GNMT, CASKIN1, SPATA17, PEG10, RPS27L, CWC15, CALM2, LRRN2, HIGD1A, TTC23, COL5A1, UNC5A, IGFBP5, BGN, HDLBP, XKR5, CHORDC1, ATF5, PLXNA3, CTH, EPHB3, SORCS1, IQGAP3, DNAH6, PSMD4, BTC, ASNSD1, ZHX3, PCDHAC2, EP400, MMP2, MFAP1, PKD1, GPR137C, ERP27, FAHD1, AP4B1, ZNF575, TTYH3, SRP9, TTC7B, DRP2, CD207, PEG3, IL17D, NCKAP5L, SP2, TNFSF13, PCDH1, ADAM19, PDYN, PYCR1, BICRA, PPWD1, EEIG1, SCARA3, ZNF648, RXFP4, ARG1, CA2, PDZD4, KLHDC7A, GTPBP10, INTS2, UBE2O, HSPB6, DDX60, ACVR2B, TNS1, WSCD1, ZYX, MLXIP, PLCB4, FBXO39, MX1, PER1, FAAH, DHX58, LRRC8D, PSMD14, TXNL4A, CBX8, SDC3, FPGT, BPGM, SAMTOR, MAZ, ERAS, PPIL3, HSPA8, HID1, PAPLN, ERAP2, CASP6, SASH1, SH3PXD2A, MAD2L1, CHURC1, SQOR, AZIN1, SMIM26, INPP5D, COL6A3, PRR11, NT5C3A, HEXD, HNMT, ASIC4, TBC1D25, ADCY7, STIP1, PTH1R, ZMAT3, PLEC, SLC17A2, UPP2, SARDH, DBT, MINK1, DDIAS, COL15A1, MAGOH, MFAP4, PHGDH, TBC1D24, MBL2, PIDD1, NHSL1, SHD, ITGA11, ZFPM1, COL6A1, ST8SIA5, AOC1, CFP, NCOR1, CENPQ, UCP2, SH3BP1, TBATA, APOA2, ARHGAP39, PCSK6, IFI44L, CLEC4G, MN1, GLI2, IFNG, UBE2L6, GLTPD2, SYNPO, TNXB, ALKAL2, UHRF1, SORBS3, DNAH9, ABCC11, CFAP74, SLC16A2, MKNK1, BCAM, SLC16A9, WSCD2, CETN3, FAM168A, ANKRD1, ASXL1, KIF26A, CCN4, TSPAN6, ELL3, ZNF628, SLC22A23, PPAT, ERGIC1, TRPC6, GPR173, BRD1, GUCA1A, CFAP57, COMMD8, HYAL4, SLC7A1, DUSP8, CD274, SULT1C4, XPO1, TOM1L2, PRSS54, NHSL2, PIK3R2, PIGF, SLC1A4, KRT12, ADORA3, SH3PXD2B, UNK, AANAT, BMP2, LTBP4, NRG2, KCNE3, WNT9B, HSPE1, HBM, SIGLEC1, CACYBP, EVI2A, WDFY4, TNFRSF11B, PKLR, PKHD1, PTX4, EVA1A, ITGA3, S100A8, GATC, LRRC4, FOSL1, HMGN3, MYCN, CACNA1C, IL7R, HSPH1, ELMOD2, SLC47A1, CASP8, CELSR1, CELSR2, CCL2, BPNT1, LSM5, GPR176, MTFMT, REPIN1, SLC16A3, ABCC1, FABP4, IFIT5, NDST1, NMI, DTX3L, TCOF1, SREK1IP1, MTCL2, ADGRL1, B3GNT5, UBE2V2, SLC22A1, DCDC2, ATF7, COXFA4L3, POLE, NOL8, SLC30A2, IQCB1, ASPA, GHSR, ELN, FANCA, SERPINB8, RPL26, PDHX, KIAA1217, CCN6, FAIM, ZNF358, CDH5, SREBF1, CD9, DYNC1H1, SLC9A1, ADAMTS16, SLC52A3, FLRT1, GPR155, PLSCR1, HSPA4, SH2D4B, HSPG2, PPARGC1B, F13A1, MNDA, ZNF454, SAMD4B, ADAMTS7, TICRR, IGFBP1, SNRPG, RGS16, PSMA2, RBX1, RIPOR1, MGRN1, GLOD5, POLE3, CREB3L3, MDC1, PNPLA7, SLC27A5, FBLN7, LARP1, GPX8, PRRG4, NCOR2, DNM3, SFTPC, MCM5, BMP6, SCARB1, B3GNT7, NR2C2AP, COL27A1, ARHGEF28, LRP3, PNPT1, LURAP1, ATXN2L, MRPL47, SOX7, SND1, MEGF6, KRT80, CYP2S1, HPGD, SLC6A8, CSF1R, TMEM60, SCTR, NFE2, GLP2R, EPN1, GABRQ, MPC2, ARMC5, SNED1, KCNQ4, ESF1, RPH3AL, PPID, SOX13, LRP4, SRGN, IHH, SEMA4A, MRC2, AP2A1, STAB1, CCNG1, HSPA6, GPBP1, VWF, PTPRF, ADAMTSL1, LYPD3, KCNQ3, UNC5B, FBRS, CPSF6, PIH1D2, KLHL35, GATAD2B, OBSL1, GABBR1, PPP2R3A, ILDR1, PTGR2, MRAP2, HARBI1, TBC1D10B, NUP214, ITGB4, ERFL, PRRC2B, CROT, IKZF1, CLEC7A, LTF, CX3CR1, DYSF, SLC39A4, MFSD1, SLC30A1, RIGI, MCM2, MIOX, ELF4, RIN3, RXRA, CAMSAP1, SHROOM2, UNC5D, ZNF865, NUDT12, COL18A1, CARD11, GDPD2, EXTL2, COL4A2, TRIB3, MDK, SHISAL1, GSE1, TUB, PRRC2A, DDI1, CHMP5, ANKRD11, CDC42BPB, ENPP6, MRGPRF, GMFB, SLIT2, CREB3L2, ERC2, GGT5, EDA, LSS, ASAP2, MAN1C1, HORMAD1, MORF4L2, TGM3, IFT81, GPR158, HERC6, PSMB9, IFNB1, SEPTIN9, NFATC1, HS3ST3A1, TRAM2, PACS1, CTC1, SELL, SBF1, PIGR, APBB1IP, SOD2, POU2F3, CERS6, TGFBI, ETNPPL, KIAA1143, CAND2, CLCN6, SIPA1, AK8, PLXDC2, ANK1, PSMC6, ESRRG, NR1I3, DUOXA2, CLEC5A, TLL1, ABCA2, IMMP1L, ADAMTS5, PNPLA2, FNDC1, PRMT2IP, ING2, DPY30, ERN1, IFIT1, MREG, CCR1, ABLIM3, PPARD, LAMA1, TNS3, C14orf119, CRP, OAS1, MPZ, CSAD, LPCAT1, ANKFN1, CCDC170, TMEM144, TEFM, KDM6B, MYBBP1A, PRORP, MCM4, ASAP1, FLT4, BCL11A, LTBP2, DENND2B, MBD6, POLR2K, HR, ACKR2, ASIC1, C16orf90, BBS1, CLTRN, GSTT4, SEMA6A, FHOD3, SUCNR1, CLIC2, IQSEC1, RGMA, LPAR5, MFSD2B, GEMIN2, CCL14, EPHA1, TIE1, FEZ1, MMP8, NDUFB1, UPP1, CREB3L1, SLC22A3, TMPRSS2, DTX4, KTN1, ETV1, BNIP5, CCND2, CLSTN2, MMP11, MS4A8, ARHGAP23, NAV1, NSD2, SCIMP, NEURL1, TP53I11, CLEC4F, OSBPL5, DHRS13, KRT222, MMP17, NDUFC2, IDNK, AADAC, SLC27A6, MMP28, SLC30A4, DUSP9, TK1, NYAP2, F2RL3, GNLY, ADRB1, PAIP2, SYF2, L1CAM, TGFB1, CACNA1H, BCAR3, PSMA5, VIPR1, DNASE2B, ADGRG7, MARCO, SCOC, NKD1, KMT2B, DEPDC7, CD2, ANO1, PCSK9, TPP1, CXCL11, UBD, ZNF503, METTL14, NEURL1B, RTN4RL2, OGFOD1, ABLIM2, RETN, STX1B, CPM, SYT6, HGD, MEF2D, CMYA5, DNAH12, ADRA2B, PACS2, PLIN1, ACTN1, NAV2, SYT2, C8orf88, FKBP1B, THSD7B, MAD1L1, ENPEP, SPINT1, CORO2B, RUSF1, MRPL33, SRP14, GJB3, HSPD1, SYCP3, RDH11, YES1, IL23R, MYH11, AKNA, HTR4, PTGES3L, TGFBR3, SULT1B1, TSPAN13, SLC26A2, CHAD, C1QC, ZNF367, PLA2G7, STXBP1, CHI3L2, SLAMF8, TMEM45A, GLI1, CXCL10, CADM2, EIF2AK2, IFIT2, IFI6, MMP1, NUDT13, CRAMP1, PTPRT, MROH1, SOD3, PCNX3, BSPH1, EIF4E, PLGRKT, IL7, NUDT15, CUL9, SLC38A12, SPOCK1, PYGM, CHAC1, COL28A1, TMPRSS9, TNFSF18, GUCY2D, H2BC5, ECE1, TOR4A, TMEM126A, S100A12, TAF13, LAMA5, PPRC1, HERC5, MORC3, CSMD1, MAPK7, TNS2, HRG, FAM20A, IL22RA2, APCS, AMZ1, STK40, MAP7D2, CASKIN2, TRIM10, CSKMT, ACP5, MOB4, NGEF, PTPRD, HIPK2, ASMTL, NNMT, FAS, SPTBN2, ACACA, SIPA1L3, SLC17A3, SOX18, SERINC1, VWA5A, VPS29, CUX1, PPP1R1B, ACTB, EXD3, HAVCR2, RAB11FIP5, AASS, OLR1, SACK1C, FAM221A, GRIK5, WIPF3, TOGARAM2, ABCC10, SLC7A5, HRH2, CEP170B, LDHD, TMEM174, GALR1, TTC1, ATP8B4, IRF7, PHLDB1, RGSL1, ARRDC3, GPR174, AJUBA, ART3, SLC38A1, ZMIZ2, PSMA1, OBSCN, PCDH12, MYOM1, FOXN2, E2F7, PIGP, ARHGAP32, HIF3A, SLITRK5, SH3TC1, SH3TC2, ZPR1, ISG15, RBPMS2, ARL5B, CNOT2, GPR17, TRAPPC12, GJA9, ERRFI1, CMIP, ABCC6, AUTS2, FGF2, HIVEP1, COL4A6, ARAP3, MYO7B, UBB, DQX1, CLDND2, ERCC2, CYP39A1, CNTNAP1, TRIM71, CARM1, NPHP4, GLI3, CYSLTR1, TM2D1, FRAS1, TMEM33, SLC35A1, BLZF1, LGALS1, TRPM4, PLEKHH3, VIL1, CTIF, RIMS3, RLBP1, DNAJB4, SORCS2, ITIH5, NFIC, IGF2R, PPFIBP1, TRIM66, SH3RF1, RHBDF2, HEATR9, GIN1, TBPL1, HSP90B1, KANK4, ZFHX3, SAMD9, GAA, CCT8, MKRN2OS, RAB3IP, SDK1, SEC14L1, ATG9A, MTUS2, FGL1, MYRFL, IL1R2, SLC25A10, FAM222B, PHLDA2, PAXIP1, SDR9C7, UVSSA, FAXDC2, PSME2, HIC1, DMRTA1, ACVR1C, ALAS2, WDR48, SYNDIG1, RFX1, CD101, OIT3, LENG8, PDCD10, SUFU, FJX1, IGFBP2, MCM3, PFDN1, SSMEM1, DOC2B, LTBP3, CCDC198, ADRA1D, SREBF2, CCDC59, ANKRD55, SACS, OLA1, CDCA5, ZNF703, CABIN1, SERPINA6, IRS2, SEMA5B, PADI2, MSI1, CFAP418, GPBAR1, SETD1B, ASTN2, NOSTRIN, CYP2F1, EFNB2, KCNQ5, TSR1, SMTN, CFAP46, GARNL3, TBX2, SOD1, C1QTNF3, HAS2, IFI44, MIX23, CRYAB, EXTL1, TM4SF4, SLC10A1, IFI35, TENM2, E2F1, MYH3, SACK1D, TUBD1, HSPA4L, NOTCH3, IKZF4, CD248, CSPG4, PRDX1, GPAT3, NOTCH1, PLEKHG2, TRPM8, ARHGAP17, CENPE, RARA, ANKRD66, ATP8A2, SRPX2, SLC25A34, ZNF618, FAM20C, PLXNA4, ST3GAL1, PLEKHM1, TCF19, LZTS1, SCMH1, TRABD2B, CLEC2B, C1QA, KBTBD11, PRSS8, BEND4, ATP2C2, SZT2, RSAD2, SNAP23, SLC47A2, SERPINB10, FAM193A, EHD2, SNRNP27, CYP26B1, NEB, OASL, CCDC120, PITPNM2, DPP10, MGST1, CD4, VWCE, NTN1, IDO1, COL6A2, TKFC, SPA17, SACK1H, PROB1, MLXIPL, SGF29, UNKL, SLIT3, ACTG2, ANKRD49, RAI1, KCTD17, DCDC2B, INTS1, PAMR1, PRRT1, TIGIT, C6orf52, BHLHA15, TIMP1, SLC7A8, GSTM3, SLC48A1, TMLHE, RPTOR, MORC1, SMLR1, AMER2, CFAP43, SHANK2, TSPAN18, COL9A3, PTP4A3, MISP, FBXL18, RHPN1, CDC42BPG, SETD1A, LNX1, CAPG, PXDN, PLVAP, IFIH1, NOTCH4, C15orf61, ATP13A2, HSP90AA1, CFAP263, CCRL2, PDGFRB, IQSEC3, FMO3, ATP6V1G3, HJURP, PAX5, FCF1, S100Z, EVL, SLC16A11, MARK4, MRPL50, SNW1, ATP11A, ITPK1

Column: TEMI_A_2366406_SM4724.xls-Sheet_8-Unnamed_8
Genes (1857): IL7, ORC5, EPSTI1, IL20RA, PORCN, ABHD5, PDCD10, N4BP3, SNRPE, CISD2, KCNH6, EMILIN3, MARCHF5, GRHL1, ANKRD35, MARCHF4, MORC3, LY96, ELFN1, PRKAR1B, SLN, GGH, OLR1, PLPPR3, DPYSL3, RAB1A, ZNF536, SLC6A7, UPK3A, KLHDC8A, LYSMD3, CYP46A1, EIF4E, ZNF518A, DACT2, ATP13A3, TMTC3, PKD1L2, TRIM66, ABRAXAS1, UPP2, SCYL2, CDC50A, SLC6A9, TM2D1, SLC39A10, CAPZA2, KRR1, MED6, LYSET, NUP35, OAZ3, AP4E1, STAG3, SULT1B1, CLIC4, ATP10B, OSTM1, CIAO2A, ISOC1, GAS7, ATP8A2, RESF1, NCAPH, IFIT1, OAS1, CAMK1G, CD19, RECQL4, SEMA6C, ATL2, GAL3ST1, PTHLH, CHAF1B, CENPF, FBXL5, BEST4, KSR2, TMED7, INHBA, KANK3, EXD3, PGRMC1, MBNL1, CCNC, PCYOX1L, SIPA1, UFL1, CFB, PARP12, DHX58, CUL4B, SLC5A12, PLXNA3, RAD9B, WDR48, USP45, TRIM42, CENPA, DYNC2I2, RPS15A, COL4A1, TRERF1, TMEM184B, HHIPL2, SORCS2, TBXA2R, TM6SF1, ECT2L, LIN9, SLC2A4, SF3B6, TBX2, TMEM60, EGR1, TIE1, CYTIP, MYCBPAP, PAOX, ABCG1, CAMK1D, PPIP5K2, ZNF683, ATG5, SLC16A4, HDAC7, RIDA, DECR1, FDXR, PTGR2, ELF4, EPHB3, TRPM4, TACR1, SMPDL3A, LRPPRC, NIPAL4, LCORL, KCNK13, FAM186B, ZNF367, RMDN1, CILP2, SCOC, TXNL1, ZFTA, BBS9, DZIP3, KLHL34, RTN4R, TNRC18, HSP90B1, PIGA, MTSS2, LRRC34, CDC27, MLIP, CRYZ, CRBN, SCFD1, RBM11, RARA, MYO15B, SERPINA7, LINS1, EPN1, SLC30A4, CNIH1, DRAM2, JKAMP, IL15, ACVR1C, ZNF783, SLC16A14, CYSRT1, CDT1, TARS1, FOXC2, OGDHL, USP53, THOC7, CRYBG2, CIC, JAG2, HIGD1A, PHLDA2, NHERF2, AP3B1, MAP3K2, CNTN2, CDKN1C, LMTK3, PHRF1, DTD2, SEPTIN9, GTSE1, RNF125, CPSF6, TIFAB, PODN, C2orf69, NMB, LTBP3, DHX40, SLC7A13, CYP2S1, TMEM145, ETAA1, SYT2, DIMT1, ASB10, TNNT1, HSPG2, VPS29, FAM135A, CBLL1, PRR33, CHORDC1, MICALL1, ABRACL, SETDB2, SPRYD7, SETD1A, PDIK1L, ORC3, SLC17A4, HARBI1, BGN, SLC6A1, BBS5, INTS2, GABBR1, VNN1, SUCLA2, RUNX2, FRMPD3, ZDHHC21, CD2, FLYWCH1, SC5D, KCNC4, COL5A1, ADAM11, PTP4A3, AP3M1, SUPT20H, PARL, PRDX1, CREB3L1, NKAIN4, USP15, PCDH1, MT-CO2, C18orf21, PPP6C, METAP2, ZBP1, RBM18, TTC27, SLC7A5, UHRF1, FANCL, PARP14, TYW5, ZRANB2, FGF2, CALML5, IMPACT, PIK3R2, TRIM23, SLC14A2, FUCA2, SRP9, FMR1, WNT5B, DPYSL5, GPR65, LRP3, AHRR, UBA6, SAMTOR, LRRC8E, SS18, CKAP4, FAM110B, ADAM32, XPA, CFL2, VPS54, SLC9A1, SFRP5, CRYBB3, POLD1, PIN4, PFKFB3, DDN, CERKL, LRFN2, MFSD1, NSUN3, MIOS, ABCA2, NMI, LYSMD2, APLNR, H1-3, PACS1, MASP2, WDR36, NUDT21, CNEP1R1, LYRM2, VPS37A, PRIMA1, LAMB3, BIRC5, SFT2D1, DTL, LSS, FAHD1, PRKCI, GALNT14, RAP1B, HSD17B4, PTCH2, AADAC, PGAP1, FABP9, VAMP7, MCM3, GPX8, LRRC32, RAI2, GP2, PKNOX2, BTNL9, SOX8, PRKAA1, GRIN2D, TIPRL, AFAP1, USP25, AMER2, ATXN7L2, DIAPH3, TGFB1I1, CP, GAS2L2, NTNG2, TELO2, ATG12, CCNG1, ROBO3, SLC39A8, PRR11, TNN, GPR52, SART1, INTS1, LRRC69, FBXL18, CREB1, MDFI, ZFAND6, ANKRD11, ADAMTSL5, ZNF703, SYCP3, MX2, FAABTP, OAS2, CARNMT1, KLHL24, TRAPPC13, RANBP6, ABCB8, KANSL1L, RGS12, TCEA2, ZNF770, MTERF1, HTR1F, CDCA8, TDG, MAZ, IGSF9, CACNA1C, LRRC15, SARAF, MCM10, KIAA1143, SDC3, ETFRF1, FANCE, MAP4K2, SCX, KCP, C15orf61, WDR75, WAC, ZBTB26, FAM199X, CNOT2, AK3, HPD, RCBTB1, REEP1, ADGRA1, VANGL2, PRX, MET, PTPRF, DCHS1, NUDCD1, TRIQK, ERO1B, FOXC1, POU6F2, DPP4, TMEM263, CLEC2L, MMP9, MGAM2, MCRIP1, GRHL3, HFM1, SLFNL1, C7, LRRC4B, NYAP1, TNFSF13B, TRAM1, ACTR2, SMARCAD1, FIBCD1, ADGRF4, RAD54B, USP35, MAPK6, XIAP, TBATA, EFNB3, C1QL4, MCM2, DEGS2, SYNPO, KLHDC1, CASD1, ZMYM6, PSMD5, ACVR2A, HRC, RBBP8, EPN2, CDH4, IL21R, B3GAT2, ARL5B, PCNX3, KLHL7, CENPT, SCRIB, PIK3CA, CSNK1G3, ATP6AP2, SLC30A5, NT5C3A, TUBAL3, KIFC1, CACNA1I, COL6A3, FAT2, CCDC38, ASPA, NTN1, ORC4, TMX3, LRRC19, NAA15, MASP1, PPP1R1B, RASSF10, CCDC3, MYL3, IL13RA2, LDHC, AFAP1L1, HENMT1, FNDC7, FGFR1OP2, PSMB8, WHRN, ARL8B, KPNA5, RAI1, HSPA4L, DPY30, COL25A1, CCNJ, SLC22A7, GINM1, TSEN15, LAMA3, SAPCD2, TPPP, MIX23, LRRN2, PUS7L, ABCE1, SEMA5B, FER, TBC1D23, CFAP276, PCSK9, CRACR2B, DNAL1, SLCO4C1, PERCC1, AGPAT1, IGDCC4, TM9SF3, LACTB2, ARHGEF19, EBPL, SNAP23, TBX1, PARP9, PKMYT1, PSMA2, GMFG, SAMD8, LMX1B, PARVB, MGAT4A, MATK, GALNT16, SPCS3, UNC5D, ZNFX1, PLEKHB2, FANCA, SAMD9, TSSC4, HR, CCNL1, SLC16A8, C3orf38, PLOD2, PIGN, RMP64, SLC51A, CREG1, STX19, NUP210, PPP4R3B, SLC24A5, FOXN2, CSRP1, GPR160, ACSL5, ASF1B, CASKIN1, IDNK, SNAP91, GNPDA2, SLC25A34, TBC1D32, CYB5R4, CBX6, ERP44, CSMD3, PMS1, CDC42EP5, MIER3, RPS27L, TNNC2, ZNF8, FRS3, ANKRD2, ABHD3, NTF4, DNAJA1, CD93, LGALS12, UBXN2A, MYH6, TMEM168, MELTF, HAS1, EMCN, SPTBN5, TMEM236, S100A8, CLEC2B, NSD2, LRIF1, THAP5, DCDC2, QTMAN, NMUR1, B3GNT8, WNT11, TMEM201, ONECUT2, GBE1, CPEB2, IFT140, COL6A1, CA3, SERPINB5, SOX18, EGFL7, ACMSD, MTUS2, TSPAN6, DCAF10, TMEM69, BIRC3, SERINC1, E2F1, SLC18A2, GAREM2, ETFB, CCN1, PAK6, CD109, BCL11A, SCARF2, ASPM, PLK1, MEGF6, GABPB1, ACD, ASNSD1, SRRM3, BCL3, CHAF1A, CDC25B, MME, LMF2, UCP2, SNX10, ABLIM2, RICTOR, IPMK, GRM7, THAP1, GC, CHAC2, CD164, TSPAN10, CACNA1F, RYK, PSMA3, GATAD1, SPC24, PSD2, IFI6, TMEM59L, S100A12, SNX13, PER2, G2E3, SPTBN4, MT-CO1, EPN3, PSMD14, UBE2L6, USO1, GPA33, SOCS4, SRP14, ESPN, TWF1, ZNF189, PCYT2, TACR2, VWA1, TRAPPC8, SCAMP1, SETX, ARAP3, RNF13, CASQ1, NPDC1, ELAPOR2, ICOS, H2AX, GM2A, CEPT1, ACADM, MMP25, ADGRL4, RNF44, ACSM4, FKBP7, CNOT7, PKP1, SH3PXD2A, LIN7C, BLNK, NOTCH3, H2BC5, RASAL3, PSMD10, QRICH2, CXCL9, CROCC, LSM6, MCM4, COMMD8, LEF1, MRPL43, DNAJC13, SREBF1, AP1S3, TMED5, POSTN, NAV1, ZNF280C, UBLCP1, NOTCH1, SLC40A1, PPARD, MSR1, NAA20, CHURC1, ADAM19, CRTC1, NCKAP5L, RADIL, IRAK4, STARD4, NRAS, OTOG, CACNG4, SEPSECS, CDCA5, TNIP3, SLAMF7, ACTR6, ZNF575, AGPS, HSPA4, WSCD2, PIGW, JCAD, SGO1, CXCL11, HIKESHI, STT3B, STAT1, SLC26A2, SLC27A3, ANKAR, VSIG10L, PLA2G2F, PDE6A, COLGALT2, CYCS, YES1, B4GALNT4, EXOC3L2, TMEM151B, SCML2, SKI, POLE, ANKMY2, RORB, EIF4E1B, LEPROTL1, MOSMO, ARG2, RNF208, SLC14A1, TTC23, HIPK4, WNT9B, GDF10, IRX5, ZNF385A, LTBP4, RORA, SLC38A6, SMOC1, LPCAT1, TC2N, RBM7, DCTN6, SMCHD1, MFAP4, SLC16A7, MSH4, XKR9, TMEM252, STYX, SYT3, BMPR1A, SPA17, GLIS2, ZNF800, NOP10, GHITM, ANXA1, RRM2B, TIMELESS, OR2D2, SLC38A2, CCDC57, COL8A2, DYRK4, GPR171, FBXO33, YOD1, KIF1A, CTSS, SPRED3, RIPK2, NDUFB5, ERAP2, P4HA1, MOB1A, ADAMTS16, TAP1, COX7C, UBA3, SLC35G1, CMTR2, USPL1, TIAL1, CEACAM16, C1D, FMO2, GCA, HSPE1, RPS6KB1, RAPGEFL1, CMPK2, RFTN2, RAB26, STAT2, NEFL, LCN15, FAM193A, BAHCC1, KIFC2, CPZ, CBFA2T3, ATG4C, ORMDL1, PPTC7, PPL, FAR1, MFAP2, ITGB8, ZDHHC17, NCOR2, ATN1, SAMD11, KCNH7, SLC35A1, MS4A7, SAR1A, PALLD, SCAF1, COL9A3, TOPORS, TMEM158, PIMREG, SKIL, LRRC27, CACNA1H, SERPINA4, IMPA1, PGF, LIAS, ZC3H18, C6orf120, KIF18B, CHMP2B, CCDC126, C19orf47, MROH7, LCOR, C17orf113, TMEM207, MSMO1, SYT12, RAB14, SZT2, ZBTB41, BKGD, EVL, CYP1B1, PALM, SERF1A, GOLT1B, PADI1, OSBPL5, TNFAIP8, UMODL1, KPNA4, SCARF1, SACK1E, COL3A1, VCAM1, DUOX2, IQANK1, TK1, GRIK4, EMC2, FOXQ1, MANEA, TSPAN2, ZMPSTE24, B4GALNT3, SH3GL3, SPECC1, PNRC2, NAMPT, DENND2C, TM4SF4, MRPL47, WNT7B, SSBP2, KRT23, TSPAN13, LMOD1, TMC4, MLPH, ZNF831, PUM3, RBX1, LY6D, GIMD1, ZNF358, NDUFAF4, FOXA1, PDE1A, GEN1, GJB4, TMEM62, MYCN, GLI2, SLC6A12, SOX9, FNDC1, LARP4, SMCO2, ALG6, SPPL2C, TMEM67, CLPX, PPWD1, RSAD1, FCF1, LYPLA1, ADAMTS7, C8B, TTLL8, TNS2, CADM3, CCDC154, IL1RAP, COPS2, LRRD1, TM4SF18, RIGI, ISG20, DENND2B, CGRRF1, C5orf63, INHBB, ARHGAP23, ELFN2, PTGFR, RFLNB, CORO7, TTYH3, MEI1, SERPINI1, GPR17, SPTBN2, GPR141, RAB11FIP5, ERAP1, MRGPRF, DBP, PRPF39, NFIC, AMBN, TROAP, E2F7, TFAM, CDC42BPG, PPP1R3G, SNAPC4, PCYOX1, PTAR1, CYP4B1, FBXO48, BCL2L14, SRSF10, NUDT12, CD274, MRC2, CLDN16, PRPH, CHST8, CACNB3, KLK1, LINGO1, ROBO4, RSL24D1, CDC20, CFI, CDCA3, RPGRIP1, NPTXR, CYSLTR1, NARF, FPGT, ARHGEF38, RGS17, SARDH, NKD1, TGFB1, GNAL, CROCC2, RNF112, SBK2, INAVA, NXPH3, NBN, SLC25A16, RHEX, SAMD14, PPP2R3A, LRRN3, NRG2, GTF2IRD1, KBTBD8, ACTR3, PSMC6, SPMIP8, RASSF8, EIF3M, ZNF286A, SLC22A16, LAMC2, UBE2C, MX1, PROM2, GNPNAT1, CHM, ATP5PB, PIEZO1, SUZ12, PXT1, ASPG, SLC4A2, ZMYM1, RNF224, MAPK8, CAPZA1, PLSCR1, SPACA6, USP33, ACOD1, ERN2, CNOT6L, FBXO39, DPP6, SYT8, IFI44L, FAM76B, NLRP6, LSM3, CYP2W1, SIDT1, MZT1, RTCA, LAMC3, NR1H4, CIT, TCF21, RPL26, NAA50, PRSS27, PCDH12, MGST1, DYNLT3, MROH1, PRRG4, SP2, PSME2, KRT15, ADAMTS13, KCNC3, LRRC9, KCNN4, NFIX, MTX2, TMEM128, CACNA2D1, MN1, P2RY12, BCAT2, KIF2C, PIDD1, CD99L2, TNFSF18, DRC3, MTCL1, SLC4A3, SSTR2, RXFP3, ADAM8, ADAMTS17, PLXNB3, HADHB, TNFRSF17, DNAJB4, ASF1A, DMXL2, KCND1, IRX6, EMID1, SEPTIN1, SENP7, CCDC190, HCFC2, SREK1IP1, NR0B2, SUCNR1, MYBL2, MSTN, ABCC1, DAPP1, DSCC1, TSPAN4, RAB18, ITCH, ALAS2, TRIM71, MED30, DBN1, CENPQ, ARFIP1, DDX3X, IQGAP3, CYTH3, CSKMT, CRTAC1, CDC42, SBNO1, COL6A6, ADGRG1, SEMA3D, PLXND1, PRR35, RABL6, PPP2R2A, BMI1, EFR3A, GPR34, HEPACAM2, ESPL1, IMPDH1, CXCL10, EFR3B, COL16A1, SH2D3C, SH3PXD2B, TNXB, GLA, AGFG1, HIC1, MMP11, CHMP5, HACE1, NOL8, UPK2, RMI1, LMBRD1, FABP4, SYT7, CCDC152, ATP1B2, EGFL8, BCAM, APLN, CLEC7A, TMEM74, CCDC170, NRARP, CALCRL, TMEM126A, FOS, CCDC181, ST6GALNAC5, KIF22, SHCBP1L, B3GNT5, FAAP20, OPRL1, RNF39, CCDC180, UGCG, MAGT1, CWF19L2, TASL, TATDN1, GLIPR1, HERC5, ADAMTSL2, GATA2, INTS8, GPR82, EBF4, TICRR, EXOC5, SNRPG, GPR155, PPID, STK38L, APPL1, RSAD2, ARHGAP5, CAND1, RPS6KA2, DHRS7C, EIF2A, KLHL26, RNF141, SLC38A10, ZBTB46, HPDL, SEL1L3, ZMAT3, SIX5, ITGB4, ADGRA2, NCAPG2, TRPM5, GPR22, OSTC, HNMT, C21orf91, PKIA, GLI1, ZNF865, ELMOD2, HBP1, KIF20A, CCM2L, INSIG2, DLK2, ASB1, OMA1, TIMD4, SLC4A11, MST1R, PHYHIP, SPSB1, ZNF579, OPRK1, SH3RF3, ST6GALNAC1, PROKR1, SHB, THAP2, TBC1D25, TLR8, CLDN14, DISP3, RFESD, XYLT1, CCDC39, ZNF628, GATM, GAS2, AKR1B1, PLS1, YBX2, EHBP1L1, ARHGEF37, RABL3, TRIM29, LAP3, NABP1, DYNLRB2, MAPK7, CRIP2, PNPLA2, SCN4A, ZFYVE16, SCARA3, NUBPL, PNPT1, ARMC8, LOXL2, RHBDL3, IL33, KRAS, LETM1, SYNDIG1, JAKMIP2, EPS8L1, GRIK5, PANK3, PSMA1, HAO1, HTRA3, UBE2B, HERC6, BRSK1, COL18A1, CHRNA4, KCNH2, CATSPERD, GNG10, FGB, FGG, ATP6V0D2, TOM1L2, KYNU, TTC14, TRIM34, NEXMIF, SACK1D, PNPLA7, COL21A1, LAMA5, NXT2, TONSL, GALNT17, HSD17B11, HSPB6, TMEM33, PPFIA2, C3orf80, KGD4, IFIT5, HJURP, HSD17B6, TNS4, FAM111B, ST8SIA4, F11, TF, UNC50, MCM5, HAUS7, SMCO1, CHIC1, PLCH2, PCSK4, GDF7, TRIM46, CFAP300, INCENP, GRM4, ADAMTS14, UBE2O, CPT1C, HOXC4, PEX5L, ALPK3, IGF2R, KBTBD11, TXNIP, OBSL1, NDUFB1, SH3BP1, EIF2AK2, ADORA3, RAVER2, MAP7D1, SHH, CEP170B, CAPN13, TEF, ZNF316, TNC, EPHB2, AVPR2, HNF4G, ATR, PDCD1LG2, CLK1, CENPK, ANO3, NAA25, PIH1D2, CPNE8, KIF26A, GPBP1, RAB8B, CLSTN2, ETNK1, OLFM2, ASB14, BCL9L, APPBP2, KBTBD3, FCHO2, TG, RAB11FIP2, TRMT11, MOB4, CTDSPL2, PEG3, ZSWIM9, MGARP, MDGA1, DLK1, TCF19, FASN, GHSR, H2AC1, CBR1, SYN1, CDC40, KITLG, COL4A2, TEKT3, EIF5A2, HBQ1, RNASEL, ATF2, LGI3, WDR72, SLC30A6, DCAF13, ADGRB2, ARHGAP33, CCL2, TENM4, DNAH12, SNX16, CAMSAP1, MCCC1, PLEKHG2, HYCC2, EVPL, NEURL1B, UVSSA, NDUFA5, PSMA5, KLHL28, ZNRF2, OTUD6B, SSC5D, LRRC20, TSPOAP1, ACKR4, LRRC70, DMXL1, FOXP4, CCDC40, GPC2, NEK2, SUB1, ARHGAP12, PTP4A1, LRFN1, DTX3L, PRRT2, TLR3, PRRC2B, COLEC11, MUC2, FOXL1, CASZ1, VGF, GTPBP8, AUTS2, GMFB, CERCAM, CCL19, CCDC194, CCDC120, SLC17A7, NNMT, PDC, EHD2, STMN1, ENTPD2, PICALM, SERPINB8, AQP5, SLC34A3, ADRA2A, FUNDC1, PTBP3, TMEM156, CSE1L, GPX6, ELAPOR1, YPEL4, ZMIZ2, PLEKHA3, REEP3, ATP1A2, KIF14, TULP1, ERI1, UBR1, KCNQ1, GCGR, ATP5MK, EXOSC8, ELOVL5, HRG, SIX2, ARL1, NPL, MRS2, COL2A1, TMED10, CPLANE2, TFEC, IGSF3, PTGES3, MMGT1, PAX2, DDX60, RTN4RL2, EIF3E, SLC35A3, WNK2, IGFALS, CLIC2, MOCS2, CCL4, SCRN3, GRIK3, IL5, OASL, SLC26A7, CHPT1, HCFC1, MBNL2, RB1, COL6A2, NWD2, ENPEP, PADI2, ATP11C, SMIM14, PODXL2, EIF1AX, NOSTRIN, SLC31A2, TMEM26, ZNF280D, POT1, SLC30A1, SEC22B, U2SURP, RBM39, HSPA13, LNPK, HCRTR1, MMP17, PCSK2, DNAH17, SLCO4A1, HMCN2, HPGD, TMC2, ZC2HC1A, SLF1, VTA1, LRRC45, NAB1, BBOX1, L1CAM, VCPKMT, MROH5, SELENOI, TAS2R3, NLGN1, WDR90, USP18, DNAJC19, PDZD4, FBXO45, FLRT1, AZIN1, ZDBF2, QSOX1, ANGPT4, NTN3, ZNF653, OR6V1, DORIP1, RBBP8NL, CALM2, RAD17, COL1A1, DRAXIN, WFS1, IGSF8, UFSP2, FOSB, CARD14, CCNF, ZBTB44, FBLN7, CAMK2A, CFAP74, ANO1, PAPOLG, P2RY13, IFI44, CPLX1, SMIM26, HOXC5, IGSF9B, YIPF6, XRCC3, CDH24, GAB3, KIF21B, AEBP1, FOXD1, CAMK2D, SAMSN1, CYP4F3, FMO3, PLEC, CCDC186, BLZF1, HSPH1, HGF, IFIT2, HPX, AGMO, LZTS1, PMFBP1, NCCRP1, SIVA1, JAKMIP1, C18orf32, ELN, AK6, GPN3, AP3S1, RPS6KA3, ETV1, ARHGDIA, COL4A6, SLC16A11, GIN1, ESCO1, DHH, VSIG4, DNAJC10, AMZ1, LLPH, DSCAML1, TMEM50A, TPX2, WASHC4, PIGF, RIMS4, THNSL1, STAM2, ALDH3B2, PLXDC1, C5, KLRD1, MTFR1, MITD1, AGAP2, SCUBE1, LACTB, JPH4, CCDC102A, KCTD17, TUBE1, CCT8, NOTCH4, IL6ST, SLC30A7, PAFAH1B2, CDC42EP1, XPO1, ABHD10, TMBIM4, CLTRN, PPIL3, GLI3, CDH2, PCSK1N, CUL5, FOXM1, LRRC26, EVI2A, TCF15, PRORP, ARK2C, MAD1L1, NMD3, BICRA, FOXO6, CLCA2, C1RL, AXIN2, ITIH5, TRPM7, EME1, LIPC, HS3ST3A1, MARCKSL1, GJA9, PDE6C, PURG, CD101, CGGBP1, TFAP4, SPOPL, GPIHBP1, DHX15, CSPG4, CHTF18, IRX3, BCL11B, LSP1, GFRA2, SPMIP6, TP53I11, FMO4, MTMR9, ARHGEF40, KCNC2, CCR1, ALDH1A1, LINGO3, IMMP1L, S100A4, CLDN11, PTPN4, RNFT1, DNTT, MED25, TM9SF2, SIM2, ZC3H3, ABCA3, KDM6B, BICDL2, BMAL1, SLC22A17, ZNF654, PON2, LAPTM4A, TMEM240, SQOR, HMGA1, TNFRSF9, WDR86, NUS1, CD34, SEMA3E, TMEM200C, PPA1, GDPD5, NUP54, IRF7, POU3F3, DPM1, GSE1, SPATC1L, CD79A, IFIH1, MUC15, GRIN3B, METTL15, TRIM38, PLXNA4, CEP131, S100A6, RNPEPL1, UBE2V2, JAK2, UHMK1, PPARGC1B, C5orf22, PRRC2A, GIMAP2, GALNT6, CCNT2, CACNA1E, TMEM106B, C9orf72, UTP15, LRRC4, SOX11, ODR4, SLC31A1, PPM1A, GNG12, SLC25A36, GLOD5, TMEM267, CTLA4, MOCOS, CACNA1G, NME4, CCNB1, IL17B, E2F2, YIPF5, CRLS1, KRIT1, ART3, SH3TC1, TOGARAM2, ABCC8, SRCIN1, METTL23, CFAP418, STX5, POLM, DNMT3L, TMPRSS11A, FRAT1, LBP, COL27A1, IQSEC3, TESMIN, MYH14, MTCL2, ZNF260, PSD, TRAT1, PTPRN2, KSR1, FBXO30, ARL5A, TMEM161B, SLC17A1, MXD3, PAIP2, CSDC2, FBN3, UBD, GTPBP10, MYH11, CELSR2, CTH, GPC1, SCN5A, KIF26B

Column: TEMI_A_2366406_SM4456.xls-Sheet_1-Sheet_1_Expression_profile_of_immune-related_genes_collected_from_the_previous_study_and_their_product_after_1_dpi_of_ASFV; TEMI_A_2366406_SM4456.xls-Sheet_2-Sheet_2_Expression_profile_of_immune-related_genes_collected_from_the_previous_study_and_their_product_after_3_dpi_of_ASFV
Genes (50): HSD11B1, FCER1A, CD4, HLA-DOB, MARCO, CD68, MRC1, MMD2, TREM2, NRP1, CLEC9A, CD244, MMD, NUPR1, CD8B, CD14, CCL13, MIF, RGS16, CD93, KLRK1, CD163, PPP1R15A, LILRA4, IL6, INHBA, CYFIP2, HLA-DRA, CD3D, CD3E, CD84, CST3, MSR1, THBS1, CSF3R, IRF8, IFIT2, TCF4, S100A8, KLRB1, IFITM3, SPIC, XBP1, MST1R, CD1C, MST1, CD8A, CD209, CLEC12A, MACIR

Column: TEMI_A_2366406_SM4456.xls-Sheet_3-Sheet_3_Expression_profile_of_cytokines_and_their_receptors_collected_from_the_our_study_and_their_product_after_1_dpi_of_ASFV; TEMI_A_2366406_SM4456.xls-Sheet_4-Sheet_4_Expression_profile_of_cytokines_and_their_receptors_collected_from_the_our_study_and_their_product_after_3_dpi_of_ASFV
Genes (174): TNFRSF18, CXCL17, IL1R1, IL2RB, IL12B, TNFRSF1B, IL22RA2, TNFSF13, TNFSF13B, IFIT2, IL7R, TNFSF14, CCL28, IL33R, IFNL1, CCL23, CCL14, CXCL13, CXCR5, IL12RB2, TNFRSF11B, CX3CR1, IL22RA1, CXCL6, TNFAIP3, TNFSF8, IL10RB, ILF2, CXCL8, IL31RA, IRF9, CCR9, IRAK2, IFNGR1, CCR6, IL13, TNFRSF9, IFIT5, CCL17, ILF3, IL24, CCR7, IRAK3, ISG15, ISG20, IL10RA, CCR4, IFNG, IFRD1, CCL4, PPBP, CXCL5, IL2RA, CCL5, IL18R1, IL1A, CCL1, IL7, IL23A, IRAK1, CXCR6, IL17D, CXCL12, IL15, TNFAIP2, CCL21, TNFAIP8, CCR5, TNFSF9, CXCL16, TNFRSF19, IL13RA1, IL1R2, IL21, IRF4, IL9, CCL22, IRAK4, IRF3, CCL27, ISG20L2, CCR10, TIPE2, IL19, IL18, CCL20, TNFAIP6, TNFSF11, IL6R, CCL26, IL12A, TNFRSF13C, CCL25, TNFSF15, IL21R, TNFRSF4, CXCL1, IRF1, IL17A, IL20RA, IFNAR1, CXCL9, IL5RA, IL2RG, IL2, TNFSF12, IL9R, TNFSF4, TIPE3, IL17RD, IFNB1, CCR2, CXCL14, IRF5, IFITM5, CCL19, TNFAIP1, IRF7, IL16, IL11RA, IRF8, TNFRSF17, IFI44, IL23R, IL36R, CCL24, CXCL3, IL10, CCRL2, IL17B, IFIT1, IL20, IL17RA, IL4, IL33, IFNK, TNFRSF11A, IL5, CXCL10, TNFRSF1A, CCL2, IFNLR1, IL4R, CCL11, CCL16, IFIH1, IL22, IL17RB, TNFRSF21, IFNGR2, IFI6, IL34, CXCL2, IL11, IL27RA, CXCR4, IL6, TNFSF10, IFI35, IRF6, CXCR3, IRF2, IFI44L, IL27, IFNE, CCR1, CXCL11, IL13RA2, TIPE1, PF4, TNFSF18, IFITM10, IL12RB1, CCL8
